Paper: PMC7644002
Gene lists read by software from the paper's tables and supplementary files (Rummagene). Names were converted to human gene symbols, whatever the organism studied; row order is not kept.

Column: pone.0241552.s005.xlsx-ST_5-Unnamed_3
Caption: The association results from the 23andMe cohort for selected immune-related conditions are listed in **S5 Table**  Detailed results of PheWAS for immune-related traits.(XLSX)  Click here for additional data file
Genes (6): CD2AP, CD33, CLU, PICALM, CR1, ABCA7
